Gene lists read by software from the paper's tables and supplementary files (Rummagene). Names were converted to human gene symbols, whatever the organism studied; row order is not kept.

Genes (39): AP5Z1 BEND3 CHRNA4 CHRNA5 CHRNB4 CUX2 ECHS1 FADS1 FGD6 FOXO3 FPGT-TNNI3K FURIN HTT HYKK IGF2R IL6 IP6K1 IREB2 KCNK3 LDLR LPA LPL MAGI3 MC2R MFRP NAA25 NRDE2 PARVB POR POU5F1 PTPN11 RABGAP1L RC3H1 RIMBP2 SEMA6D SLC4A7 TOMM40 TOX ZW10
Column: fgene-12-678073.nxml--Mapped_gene_s
Caption: limited to variants in APOE (ApoE ε2), and more recently, CDKN2A/B and IL6 (see **Table 1**)  Genes/loci identified by genome-wide association studies of longevity and lifespan traitsFPGT-TNNI3KCELSR2 – PSRC1MAGI3RC3H1RABGAP1LKCNK3AC012593.1 – SMIM7P1IP6K1SLC4A7HTTLINC02513LINC02227POU5F1AL645933.5HLA-DRB1 – HLA-DQA1AL357139.2 – AL357139.1BEND3FOXO3IGF2RSLC22A2 – SLC22A3LPAL2LPAAL109933.2 – AL109933.1AL078602.1AP5Z1IL6PORCYP51A1, AC000120.3, AC000120.4LPLGULOPAC090281.1 – AC008066.1TOXCDKN2B-AS1AL353615.1 – SOCS5P2ECHS1AC068205.2, AC068205.1; HSD17B12FADS1FGD6ZW10MFRPUSP2-AS1LINC01405CUX2ATXN2, SH2B3ATXN2-AS – BRAPALDH2 – MAPKAPK5-AS1NAA25TRAFD1 – HECTD4PTPN11RIMBP2ANKRD20A9PLINC00355 – LGMNP1PROX2, YLPM1NRDE2SEMA6DAC023905.1, SEMA6DIREB2HYKKCHRNA5CHRNB4FURINDHODH – TXNL4BTLK2, AC008026.1MC2RSMARCA4 – LDLRLDLRTOMM40APOE, APOC1EXOC3L2, MARK4AL050403.2CHRNA4PARVB

Paper: PMC8215702
